Paper: PMC3434223
Gene lists read by software from the paper's tables and supplementary files (Rummagene). Names were converted to human gene symbols, whatever the organism studied; row order is not kept.

Column: pone.0044184.pdf-1-Unnamed_1
Genes (11): NT5C3B, VWF, TLN1, MRPL28, TUBGCP5, BEST1, FLNB, ABCA2, AURKAIP1, ULK2, FRG1

Column: pone.0044184.s004.docx-0-Gene
Caption: yielded 32 significant A-to-G changes, 12 of which were known as edited from literature (**Table S2**)  List of significant A-to-G substitutions in protein coding regions detected in SRP002274 study aligning short reads onto the complete human genome (hg18 assembly) using Tophat to take into account the spliced nature of RNA reads.(DOCX)  Click here for additional data file
Genes (27): EDC4, GLUD2, NOVA1, UNC80, FLNA, UQCRHL, GRIA2, CABP1, NARF, MRPL28, NUMBL, NEIL1, CYFIP2, IGFBP7, GRIA3, GSTP1, TTYH1, SON, KIAA0930, GRIA4, BLCAP, GRM4, PFDN2, TMEM63B, EXOSC7, ATP1A1, BSCL2

Column: pone.0044184.s003.docx-0-Gene
Caption: located in genes, such as PABPC3, GLUD2 or FLJ44635, with recently diverged paralogous counterparts (**Table S1**)  List of significant A-to-G substitutions in protein coding regions detected in SRP002274 study aligning short reads onto the complete human genome (hg18 assembly) using Bowtie.(DOCX)  Click here for additional data file
Genes (37): CABP1, GLUD2, PFDN2, UQCRHL, ZNF414, NACAD, NUMBL, CCNI, BSCL2, PABPC3, GPS2, NEIL1, NOVA1, HNRNPA2B1, FIS1, KIAA0930, ATP1A1, UBC, TUBGCP6, TTYH1, NARF, TMEM63B, SCAF1, BSN, CYFIP2, IGFBP7, SON, UNC80, GSTP1, MAPK8IP3, GRM4, ACP1, GRIA2, BLCAP, THRA, MRPL28, SRP9

Column: pone.0044184.s005.docx-0-Gene
Caption: candidates in UTRs (154 in 3′UTR and 2 in 5′UTR) and 21 in AEs (**Table S3**)  List of significant A-to-G substitutions in known introns and UTRs detected in transcriptome reads from spinal cord.(DOCX)  Click here for additional data file
Genes (109): EMP2, CLN8, STEEP1, SYT11, FCF1, SELENOT, ACOX1, GNPNAT1, RAB11FIP4, RAE1, CD46, ZCCHC24, RINL, SGPL1, GNB4, SNX1, PHACTR4, SPRED1, ATG12, DHFR, SMAD9, F11R, RAB2B, ZNF706, DPY19L4, SRD5A3, NEO1, PXMP4, SNRK, C6orf120, BPNT1, TSNAX, GNS, PCBD2, VHL, CILK1, UGGT1, FOXRED2, MAVS, GBP4, MAPT, MRTO4, ZNF708, CHST6, MDM2, PYGO2, MDM4, AGPAT5, CFLAR, ACBD7, ZNF793, GATD1, HOOK3, PJA2, MRI1, EVI5, PIK3R1, SPAG9, SSR3, PAICS, SLC30A4, SYNJ2BP, SARM1, NDUFC2, RPL27A, RNF125, MPHOSPH8, BNIP3L, IFNAR1, TMT1A, APOL1, SRP9, RHOA, SIRT5, CERCAM, FCHO1, CYP20A1, SAMHD1, USF2, GM2A, HSPA9, ZNF621, RIGI, GLDN, PGPEP1, CWF19L1, ANKS1B, ICMT, NICN1, ASAP1, EFHC1, PTPN18, ZDHHC11, CRCP, CEP104, MOB3B, MIGA1, WSB1, CTSB, MRPS16, VPS41, INPP5B, GK5, PHF10, XIAP, MFSD11, LMTK1, TXNDC15, PPP1R12B
